Paper: PMC10921725
Gene lists read by software from the paper's tables and supplementary files (Rummagene). Names were converted to human gene symbols, whatever the organism studied; row order is not kept.

Column: 13046_2024_2985_MOESM2_ESM.pdf-1-LILRA4
Genes (19): MZB1 MYOM2 C1QA KIR2DL4 FCER1A CD19 S100A9 CX3CR1 CLU CDKN1A CD14 CD1C MKI67 XCR1 TOP2A MS4A1 G0S2 KIR2DL1 FCGR3A

Column: 13046_2024_2985_MOESM8_ESM.xls-Table_S2-Unnamed_1
Genes (530): ADISSP NOTCH2 AHR CIDEB ARPC3 DUSP1 IRF5 RAB11FIP1 GIMAP8 ATP6AP2 NAIP GLUL SIRPB1 NPL CD163 SLC16A3 ARHGAP27 PLSCR1 RNPEP NPC2 ATP6V0D1 VAPA HPCAL1 PLCB2 CST3 CSF1R ZNF385A PLEKHO1 AP2S1 F13A1 LMO2 OAZ1 KLF10 FPR1 DYNLT1 LAMTOR1 ATP5F1E OGFRL1 HPSE GASK1B LRRC25 DUSP6 CTNNA1 MCEMP1 CXCL16 ANPEP TMEM176B RGS19 PRAM1 OXA1L PLXNB2 PTAFR GPCPD1 RHOG TYMP CASP1 S100A11 SAT1 HSBP1 CITED2 PECAM1 ULK1 TPD52L2 RAB32 HK1 STAB1 ZBTB7B PPT1 SNX21 PRKACA ATP6V0B NUP214 MPEG1 CTBS GNAQ MNDA HCLS1 RAB31 TALDO1 UBE2D1 LGALS2 SLC2A6 TIMP1 BLVRA LST1 PHC2 CAT CTSS VASP TMEM33 GRN TNFAIP2 GLIPR1 KDM6B MXD1 SLC6A6 ATP5MC2 FES METTL9 OSCAR NPTN RNF19B UBE2R2 PRCP PLXNC1 IL17RA NINJ1 FBXL5 SLC24A4 NCOA4 CLEC7A SCIMP CSTA SNAP23 PSENEN RCBTB2 PGD CHP1 RALB APOBR QPCT CAPG ARAP1 ALDH1A1 PTTG1IP CD1D AP1S2 NCF4 FRAT2 RAB3D OAF CLEC12A CPPED1 CD86 CTSB DAPP1 SERPINA1 CLEC4E KYNU LILRB4 TMEM167A GPX4 LTAP1 DYSF NRGN FKBP1A SPG21 VNN2 COMMD9 CD300LF BNIP3L CYRIA SCO2 ADGRE2 RASGRP4 HACD4 WARS1 RNH1 PNPLA2 MAPKAPK3 RNF130 ITM2B RIN3 VAMP8 SLC31A2 CDC42EP3 TMEM176A CIAO2A REEP4 MS4A6A IL1B SMCO4 NOP10 MLKL ATP6V1A CFD STRN4 SPINT2 RNF149 KIAA0319L LILRA6 SERF2 STXBP2 FLII UBXN11 S100A9 ALDH3B1 PDLIM7 LRP1 NAAA TPP1 TLR2 SH2B3 CORO1C HLA-DRA ATP6AP1 SDCBP CD302 PLIN3 AGTRAP WSB1 STMP1 NARS1 ATP6V1F MSRB1 SOD2 HSPA1B MGAT1 IFFO1 LAMTOR5 CD33 CEBPD SEC11A HCK TIMP2 MEF2A RARA PRKCD CCNY USP15 SLCO3A1 FOS C9orf72 FCN1 BLVRB KIAA0930 FAR1 NUMB GRK2 MCL1 TUBA1A GNAI2 ADIPOR1 MLXIP ADI1 PICALM MEGF9 TNFSF13B ADAMTSL4 LILRA1 IRS2 TSPO GM2A IER3 WAS PTEN HEBP2 CREB5 IFNGR2 S100A8 TNFRSF1A SLC71A2 ARF1 ARF3 LTBR SIRPA ALDH2 QKI CDA SAT2 TKT LILRB2 TM9SF4 NAGK CD68 MID1IP1 SLC15A3 NADK PSEN1 NFE2 RTL8C SDHB RBPJ PILRA CFP G6PD ATP6V1B2 NAGA APP STX10 THEMIS2 TLR4 GLRX NCSTN BAZ2B PTPRE RBP7 MARCKS CTSZ RGS2 ZFAND5 STAT2 TFEC MEFV EPN1 PLBD1 RXRA SHKBP1 CCR1 MFSD1 HEXB TMEM154 CD93 ZYX SLC7A7 CCL3 CXCL8 TYK2 ATG16L2 CCDC88A ZDHHC7 LRRK2 SERPINB6 GSTO1 GNS PGLS CRISPLD2 LFNG COLGALT1 ZNF106 ALOX5 NFIC GMFG CHMP1B LGALS3 LILRB1 LACTB PLAUR ITGA5 MGST1 ADPGK IFNGR1 ACSL4 STX11 ACTN1 SCPEP1 JARID2 FERMT3 RTN3 EVI2A COX4I1 MAP3K12 FAM110A MBD2 SNX10 MS4A7 TLE3 KCTD12 CARD16 DENND10 UBC FBP1 SULT1A1 PTPRC CD36 ZBED11 ETV6 IGSF6 DMXL2 FGL2 LEPROT VSIR RELT SNX27 AIF1 MOSPD2 BRI3 CAPZA2 TET2 MGST2 HK3 DAZAP2 CSTB KCNE3 PNKD VAMP3 RGS18 CREG1 CSF3R OAZ2 CYP1B1 LILRA2 ZFP36 SH3BGRL SECTM1 CLEC4A MPP1 S100A12 KLF4 CEBPB LAMP2 MAP3K3 TNFSF10 LGALS9 IFI6 IER2 CCL3L1 DOK3 CMTM6 USP3 ATP6V0E1 CNPY3 PADI4 CHMP2A LAMTOR4 ASGR1 AGPAT3 COMT ASAH1 TMEM205 TTYH3 ARHGEF40 CTSA PYGL APLP2 EMILIN2 ICAM3 VCAN GCA MBOAT7 ARPC1B PYCARD SERPINB1 LGALS12 NAMPT ERICH1 PRELID1 RASSF3 ENY2 NRG1 RNF13 BST1 LILRB3 P2RY13 CAPNS1 GADD45B IRAK3 CUX1 NCF2 NACC2 TRIOBP PAK1 AGO4 ATG3 ARHGAP26 C19orf38 PLEC S100A6 MYADM PLXDC2 FTH1 SGMS1 RAB10 FTL IMPDH1 NCOR2 TRIM8 AKIRIN2 TMEM127 RILPL2 SLC11A1 FCGRT SPI1 DPYD SQSTM1 RTN4 ANXA1 ZNF467 RHOB IL13RA1 EGR1 HSD17B11 RAC1 FKBP15 EIF4E2 CYBB PSAP IL1RN CD300E TBXAS1 HADHB CEBPA MAFB AZI2 SNX31 HMOX1 PEA15 SULF2 SCNM1 RAB7A BACH1 RASSF2 CPVL PPP4C GRINA ARRB2 JAML LILRA5 MYD88 NXF1 TCIRG1 C5AR1 TGFBI LAPTM4A SLC25A37 SLC25A6 LTA4H VMP1 OSBPL11 QSOX1 GLB1 LYZ YBX3 NFAM1 ATP5MJ RAB5C HSPA1A PFDN5 MX2 ESD RNASE2 MAP2K3 CD14 CRTAP APOBEC3A SLC43A2 RASSF4 FCGR2A TMEM219 DPYSL2

Column: 13046_2024_2985_MOESM9_ESM.xls-Table_S3-Supplementary_Table_S3_Differentially_expressed_genes_between_responder_and_non-responder_in_the_pembrolizumab_treated_arm
Genes (328): HLA-DMB YPEL5 RPLP0 CSF3R KCNE3 IL17RA CTSS VCAN STX11 CRTAP MAL ZNF385A SAT1 PIP4K2A SPOCK2 TNFAIP2 LGALS9 PLAUR MSRB1 HLA-DRA CAPG S100A11 IRS2 SLC7A7 LDHB RBP7 LST1 MYOM2 MARCKS SIRPB1 S100A9 CD3D CCNL1 LRRC25 NIBAN1 CDKN1A APLP2 FOS NCOR2 EVL PPIA IRF2BP2 IL1B CYP1B1 CDC42 CD2 RPL13A ASAH1 PPP2R5C SOCS3 ITK FTH1 TYROBP ITGAX SULT1A1 LSP1 TGFBI FKBP5 CD33 DUSP2 SLA2 FOSB AP1S2 C5AR1 BASP1 HLA-A SKAP2 CCL3 CSTA UBE2D1 MT-ND1 KLF4 TIMP2 CD86 FCGRT ADA2 GSTP1 DUSP1 MAFB XBP1 MT-ATP8 CLEC4E CD8B CCL5 HACD4 COTL1 RPS3 GASK1B NFAM1 RHOB MACROH2A1 APOBEC3G CCDC88A LILRA5 RPL36 SULF2 RHOQ IGSF6 RPL35 ARL4C RPS9 NAGK SRGN IER2 PIM1 SERPINB1 VIM EVI2B TNFSF13B FYN TSPO CREG1 HLA-DMA SERPINA1 RGS2 PEBP1 SIRAL2 NFKBIZ TMEM176B CYBB FGR IGFBP7 HLA-B NFKBIA RPL21 TNFAIP3 CD4 HLA-DRB1 APOBEC3A TMEM176A MT-CO1 EGR1 ANXA2 TPP1 PTAFR GZMB LY86 JAML CLEC2D LILRB3 PSAP ALDH2 RPLP1 LILRB2 CKAP4 PRAM1 AKNA CPVL LPCAT1 RPS18 SPI1 GLIPR1 JUND RGS18 CD74 LGALS3 EIF1 BTN3A2 KCTD12 RPS27 SMDT1 TNF FCER1G NAMPT RUNX3 RPS12 BST1 RNF130 CLEC7A RHOA CCL3L1 TSC22D4 SYK FCGR2A JUN RPL10 S100A8 PGD SNX10 CD7 PKM BRI3 DUSP6 PDE3B QPCT FCN1 GPR171 RPL28 RPS19 PMAIP1 CD69 C12orf57 RPL23A OSCAR MYADM PARP10 KLF10 OGFRL1 IFNGR2 MS4A6A SCPEP1 NCOA4 HSPA1B PLBD1 NCF2 TOMM7 CEBPD GZMH CD3G GCA FKBP1A NPC2 BTG2 AUTS2 CXCL8 CTSB LRP1 AIF1 CD8A CLEC12A SIRPA RPL18 SIT1 HCK S100A6 SOD2 IER5 CD36 RPL11 RAB31 S100A12 RAB11FIP1 C19orf38 PEA15 CPPED1 HINT1 ITGB1 VNN2 NRGN PPT1 LAT TKT RPSA UBC IL1RN RPS16 RNF166 DOK3 CD52 CD93 GAPT RPS14 SYTL3 TALDO1 CFP RTN3 PPP1R15A PNRC1 CXCR4 CST3 LYN P2RY13 ZFP36 GZMA HSPA1A CEBPB CLEC4A CPT1A MID1IP1 MEGF9 FGL2 RPL24 GADD45B FPR1 FTL CTSH MPEG1 SH2D2A ANXA5 CD96 MT-CYB MT-ND3 HLA-DQA2 HCST CD14 RASGRP1 TAP1 CITED2 SNRPD2 LILRA2 NCF1 RASGRP4 SLC2A3 RXRA RPS26 PAK1 KLF6 CST7 RPS27A PILRA PLXNB2 PLXDC2 MNDA RPS7 POU2F2 ISG20 CD302 SH3BGRL SGK1 IER3 PRKCD CD300E RPS29 CD5 RASGRP2 JUNB RPS21 CCND3 CAST LRRK2 GRN HVCN1 KLRD1 LTB SDCBP CISH LYZ CD68

Column: 13046_2024_2985_MOESM10_ESM.xls-Table_S4-Supplementary_Table_S4_Differentially_expressed_genes_between_responder_and_non-responder_in_monocyte
Genes (307): FKBP5 SH3BGRL3 LYZ CCL3L1 ADGRE5 ETS1 S1PR3 PLP2 MYO1G RSRP1 CHST2 INSIG1 SYNE2 AOAH RARA MYL6 CCL3 EPSTI1 COX17 GZMB ABI3 TCF7L2 UTRN SPN BST1 TNF PNRC1 LPCAT1 KLRD1 ZNF703 CTSC FCGR3A SLC2A3 ZFP36 PLXDC2 PNKD BHLHE40 MEGF9 RUNX3 ATM MYADM LENG8 ARPIN RNF19B SIGLEC1 JUN IRF1 IFITM3 PPIA EMP3 MT-ATP8 PDE4B AP1S2 PAG1 CTSL SAT1 LILRA2 CKAP4 CELF2 MVP CD81 HVCN1 MT2A MS4A7 CD302 PPP1R15A QPCT PNPLA6 HLA-DQA1 CCNY HSPB1 NR4A1 RAB11FIP1 PTPN1 VIM PLEK RPS9 RNF149 EML3 HSD17B11 PAPSS2 RPS19 HLA-DQB1 PTMA SGK1 RHOC TCIRG1 SERTAD2 CCR2 CST7 TMEM154 RPS26 SIGLEC10 PLBD1 NLRP3 RNF213 IFNGR1 CANX TIMP1 MS4A4A RBP7 FAM20A TUBA1B TUBA1A SOD2 DUSP2 PPIF CD47 CUX1 UCP2 PADI4 NKG7 GZMH PRF1 TNFAIP3 RNASE1 CSTA CPT1A MACF1 BTN3A2 SH3BP2 JAML CD36 STAB1 GNB2 SIRAL2 XAF1 CYBB CCL5 CSF3R PITPNM1 NCOR2 HIF1A HMOX1 KLF2 HSPA1A MID1IP1 EWSR1 ADA TREM1 HSPH1 MSR1 IFITM2 ADM METTL9 RHOB ALOX5AP SECTM1 EREG CCND3 IL1RN NEURL1 CIRBP MS4A6A IFI27 RPSA CTSS THBS1 SLC25A3 GADD45B HACD4 CSTB FGFBP2 PKN1 SRI CD68 ARRDC2 LTA4H LY6E VAMP5 SLAMF7 MSRB1 CLEC7A HBEGF GZMA FCGR1A SIRPB1 CD300A SLC11A1 SELPLG RTN3 RFLNB ATP5PD CDKN1A STX11 RTN1 EVL AP2A1 C5AR1 CCL4 ATP1A1 POMP OGFRL1 IER3 NCF2 TMPO MTSS1 PLAUR FGL2 CD37 CD163 DUSP5 TLR2 CXCL2 ADGRE2 ITGAL RPL36 TMEM259 ALDH1A1 LTB SCPEP1 NDUFS5 MARCKS G0S2 TGFBI IRF2BP2 RNASE2 RGS2 TXNIP RPS29 EIF4E3 APLP2 DRAP1 FPR1 VSTM1 IGSF6 FOSB GBP1 TSPAN14 S100A9 PLAC8 MX1 IL32 HLA-DRB1 EGR1 CLEC4A CD4 HSPA1B MAFF IL1B LSP1 CDKN1C CD3E VEGFA IFI6 SEM1 ATP1B3 STEAP4 GAPT BTG1 CD74 CRTAP RPS18 SELL CDH23 GNLY ARAP1 HLA-DRB5 CD2 RASGRP2 ICAM3 CITED2 KLF10 CXCL16 MNDA DDX5 UBE2D1 SNRPG CTSB JUNB RPS27L IL6R CD300LB CYFIP2 COX6C TMEM176A C3AR1 BASP1 RPL28 CAST CXCR4 MARCO HLA-A NAP1L1 RPL35 EVI2B SULF2 CXCL8 HLA-DMB CSK CLU VNN2 LILRB2 TKT SOD1 PTAFR NFKBIA CSF1R S100A12 ALDH2 TNFAIP2 WSB1 SIDT2 HLA-B PHC2 CNIH4 IFITM1

Column: 13046_2024_2985_MOESM11_ESM.xls-Table_S5-Supplementary_Table_S5_Differentially_expressed_genes_between_responder_and_non-responder_in_NK
Genes (72): IGFBP7 GPR171 SERPINB6 RPLP1 LPAR6 GZMB HLA-DRB5 TCF25 CMIP KIR2DL1 PAG1 NCOR2 MYOM2 ZFP36 BTN3A2 HLA-DPB1 CAST JUN METRNL IFITM3 RPLP0 SH2D2A HLA-C NFKBIA ARHGEF3 HLA-B PALLD BRD7 CPT1A CD3D PTPN12 FOS MT-ATP8 PLEK PTMS LGALS3 CREM AUTS2 SKAP2 IL32 SPOCK2 KIR3DL1 SLA2 KLF6 RAP1GAP2 MT2A ISG20 JUND CEMIP2 JUNB ADGRE5 HLA-A SYK FKBP5 F2R CD3E SYTL3 RHOB CD3G RPL28 FGR DDIT4 ITGB1 UTS2 CD74 SELL CEP78 CD63 PPP1R15A PDE3B DRAXIN KLRG1

Column: 13046_2024_2985_MOESM12_ESM.xls-Table_S6-Supplementary_Table_S6_Differentially_expressed_genes_between_responder_and_non-responder_in_dendritic_cell
Genes (63): NCOR1 RPLP1 CCL3 IER5 HLA-DQB1 CPED1 NFKBIA CYBB IQGAP1 RPS9 HLA-DQB2 OAZ1 OGFRL1 EGR1 MNDA SIRAL2 RPS18 HSP90AA1 ATP5F1E HLA-B UBE2D1 HNRNPD RPS6KA3 MYL6 RSL1D1 CTSH CXCL8 DPYD ITGA5 CTSS FOSB JUND B2M IL1B CDC42 CAST TMSB4X HLA-DRB1 NARS1 LYZ HLA-DQA2 ZFP36 MATR3 HLA-DRB5 HBEGF ID1 KCTD12 GLIPR1 SMDT1 CD302 HLA-A F13A1 HSPA1B HNRNPU DIAPH2 RPS21 GNB2 GADD45B LPCAT2 ACTR2 SH3KBP1 CITED2 RPS19

Column: 13046_2024_2985_MOESM13_ESM.xls-Table_S7-Supplementary_Table_S7_Differentially_expressed_genes_between_responder_and_non-responder_in_T_cell
Genes (165): KLF6 CORO1A MT-CYB MT-CO2 CD4 ITGA6 EGR1 SH2D2A TCF25 DNAJB1 CX3CR1 GSDMD MT-ATP6 APOBEC3C CD8A PRF1 CALR TMEM123 SASH3 CCND3 CLSTN3 PDE4D EIF1 MT-ND4L MT-ND4 GADD45B IER5 YPEL5 HLA-DPA1 GNB2 RASGRP2 PSAP NFKBIZ CD7 TCF7 FKBP5 CISH RPL23A PNRC1 CPT1A TBX21 APOBEC3G JUNB RGCC ACTG1 TAB2 GZMH SLC2A3 GZMB FOSB CDC42 TSC22D4 HLA-DPB1 NCOR2 OAZ1 RNF166 MYLIP TENT5C MT-ND1 SNRPD2 EWSR1 MT-ND5 ADGRE5 CCNI RUNX3 TRA2B MYOM2 IRF2BP2 EMP3 TYROBP PPP1R15A LPCAT1 KLF9 PMAIP1 RIPOR2 CITED2 ZC3H6 H3-3A CD8B TNFAIP3 GIMAP7 RHOB IRS2 MYADM AKNA UBC PTP4A1 SIRAL2 TSC22D3 RPS26 DUSP5 ALOX5AP FOS HLA-DRA APMAP RPL26 FGFBP2 CSRNP1 GZMM NKG7 JUN PPP1R15B MT-ATP8 ZBTB10 CTSD PIM3 LITAF AMD1 FCGR3A RPLP1 CCL4L2 MT-ND3 MT-CO1 BTG2 SMDT1 LRCH4 CCDC59 ZFP36 ZBTB7A SLA2 CCNL1 PPP1R9B NBEAL1 NFKBIA JUND RPS18 ITGB2 DUSP1 SBDS CXCR4 CST7 NIBAN1 PPP1CA BTN3A2 CCL4 RCAN3 MT-ND2 CD300A BHLHE40 TOB1 RGS1 HCST BTG1 GZMA CCL5 CD3D HLA-B KLRD1 SYTL3 CLIC1 DUSP2 CAPZA1 IER2 FYN HLA-A PPP1R18 MT-CO3 SOCS3 ABCG1 PARP10 CD69 GAPDH IL7R ISG20 FLNA

Column: 13046_2024_2985_MOESM14_ESM.xls-Table_S8-Supplementary_Table_S8_Differentially_expressed_genes_between_responder_and_non-responder_in_B_cell
Genes (77): XBP1 FCMR HLA-B SEC61G CD79A CD22 MYDGF CD3D FCER2 BLK FGFBP2 HLA-DOB DDOST APBB1IP SRGN PARP14 SMDT1 PSAP NCOR2 HLA-DRA JUND AQP3 CKAP4 SPN P4HB FAM107B DNAJC1 PLD3 SELPLG CCL5 CD74 OST4 HLA-DRB1 VPREB3 B2M HLA-DQA1 PRDX4 MS4A1 HLA-DQA2 PLEKHA2 CCND3 MT-ND3 IL32 FKBP11 GAPT CST7 NIBAN3 LMAN1 HCST RPL12 PAX5 HVCN1 RALGPS2 NBEAL1 PDIA4 LMAN2 BANK1 B4GALT3 CD27 MT-ATP8 SIRAL2 FYB1 CTSH CD96 ATP5IF1 BTN3A2 PPIB GAPDH SLAMF7 TXNDC11 SDF2L1 CDC42 FOS TCL1A ISG20 FCRL1 JUNB
